Paper: PMC10556039
Gene lists read by software from the paper's tables and supplementary files (Rummagene). Names were converted to human gene symbols, whatever the organism studied; row order is not kept.

Column: 41598_2023_Article_44040.nxml--SNV
Genes (14): EXO1 GSTM1 GSTT1 TP53 XPC ERCC4 MSH2 MLH1 FASLG ERCC2 ERCC1 GSTP1 CASP3 FAS
